Source: Rummagene, which extracts columns of genes from supplementary tables. Genes are given as human symbols even where the study used another organism, and not in the table's order.

Genes (1567): A2ML1, AADACL3, AADAT, ABCA12, ABCA4, ABCA8, ABCA9, ABCC12, ABCC9, ABCG8, ABI3BP, ACOX2, ACSBG2, ACSM2A, ACSM2B, ACSM5, ACTG2, ACTL8, ACTN2, ADAD2, ADAM11, ADAM12, ADAM32, ADAMTS12, ADAMTS14, ADAMTS18, ADAMTS20, ADAMTS8, ADAMTS9, ADAMTSL3, ADCY10, ADCY2, ADGB, ADGRD2, ADGRF1, ADGRF3, ADGRF5, ADGRG2, ADGRG4, ADGRG6, ADGRV1, AFAP1L1, AGBL1, AGBL4, AGXT2, AHRR, AHSG, AICDA, AIF1, AIF1L, AIM2, AIPL1, AK8, AKNAD1, AKR1C2, AKR1D1, AKR7L, ALB, ALDH1A3, ALDH1L1, ALDH1L2, ALDH3A1, ALDH7A1, ALK, ALLC, ALPG, AMER2, ANGPTL2, ANGPTL7, ANHX, ANK2, ANKFN1, ANKRD18B, ANKRD29, ANKRD34C, ANKRD62, ANO1, ANO2, ANO4, ANTXR1, ANXA1, ANXA13, ANXA9, AOX1, APCDD1L, APLN, APOB, APOL5, AQP2, AQP4, AQP6, AQP8, ARHGAP28, ARHGAP40, ARHGAP8, ARHGDIG, ARHGEF16, ARHGEF25, ARL5C, ARMC9, ARMH4, ARNT2, ARR3, ARSF, ARSL, ARTN, ASAP3, ASB11, ASB9, ASIC2, ASPA, ASPDH, ASS1, ASTN1, ATG10, ATP10B, ATP12A, ATP13A5, ATP1A2, ATP2C2, ATP5ME, ATP5MJ, ATP5PF, ATP6V0A4, ATP6V1B1, ATP8A2, AXDND1, B3GALT5, B4GALNT2, BARX2, BATF2, BCAS1, BCL2A1, BCL6B, BCO1, BDKRB2, BEST3, BHMT, BHMT2, BMP7, BMPER, BMPR1B, BNC1, BPIFA3, BPIFB1, BPIFB2, BPIFB3, BPIFB4, BPIFB6, BPIFC, BRDT, BTBD16, BTN1A1, BTNL2, C10orf53, C10orf90, C13orf42, C16orf46, C18orf63, C1QTNF2, C1QTNF7, C1S, C1orf226, C1orf87, C1orf94, C20orf203, C22orf42, C2CD4A, C2CD4D, C2orf72, C4BPB, C7, C7orf57, C8A, C8B, C9orf152, C9orf43, CA10, CA12, CA5A, CA7, CABP1, CACHD1, CACNA1B, CACNA1C, CACNA1S, CACNG2, CADM3, CADPS, CALB2, CALCR, CALHM3, CALN1, CAMKV, CAP2, CAPN11, CAPN13, CAPN14, CAPN6, CAPN8, CARD16, CASR, CATSPERD, CATSPERT, CCDC110, CCDC158, CCDC190, CCDC197, CCDC200, CCDC27, CCDC3, CCDC33, CCDC40, CCDC60, CCDC63, CCNB3, CD163L1, CD276, CD5L, CDC20B, CDC45, CDCA2, CDCP2, CDH13, CDH17, CDH5, CDH6, CDHR2, CDKL2, CDNF, CDO1, CDON, CECR2, CELA2B, CELA3B, CES5A, CFAP107, CFAP206, CFAP20DC, CFAP263, CFAP43, CFAP46, CFAP52, CFAP57, CFAP61, CFAP65, CFAP69, CFAP77, CFAP91, CFB, CFI, CFTR, CGNL1, CHDH, CHGA, CHGB, CHIA, CHL1, CHRDL2, CHRM5, CHRNA5, CHRNA7, CHRNB3, CHRNB4, CHST3, CIB2, CIBAR2, CIDEA, CIMAP1A, CIMAP3, CIMIP5, CIROZ, CLC, CLCA2, CLCNKA, CLDN10, CLDN12, CLDN14, CLDN18, CLDN19, CLDN4, CLEC18B, CLEC4D, CLIC6, CLMP, CLSTN2, CLUL1, CMPK2, CNBD2, CNDP1, CNGA1, CNGA3, CNKSR3, CNN1, CNTN2, CNTNAP4, CNTNAP5, COBL, COL11A2, COL12A1, COL13A1, COL14A1, COL15A1, COL16A1, COL1A1, COL1A2, COL21A1, COL22A1, COL24A1, COL25A1, COL28A1, COL2A1, COL4A1, COL4A5, COL4A6, COL5A1, COL6A3, COL6A5, COL8A1, COL9A1, COX16, COX7C, CPA4, CPA5, CPEB1, CPN1, CPS1, CPT1C, CPXM2, CPZ, CRACD, CRB1, CRIPTO, CRNN, CRTAC1, CRYBB2, CRYM, CSMD2, CSRNP3, CSRP2, CST9, CSTA, CTCFL, CTNNA3, CTSV, CXCL12, CYP11A1, CYP11B1, CYP11B2, CYP19A1, CYP26B1, CYP27B1, CYP27C1, CYP2A6, CYP2E1, CYP2F1, CYP39A1, CYP3A43, CYP3A7, CYP46A1, CYP4A11, CYP4A22, CYP4B1, CYP4F11, CYP4F2, CYP4X1, CYS1, DAB2IP, DACT3, DAO, DAZL, DBI, DCC, DCDC2, DCDC2C, DCLK1, DCLK3, DCST2, DCT, DCX, DDAH1, DDR2, DDX25, DDX4, DENND2B, DEPDC4, DEUP1, DHRS2, DIO1, DIPK2B, DISP3, DLG2, DLGAP2, DLL4, DLX5, DMBT1, DMBX1, DMC1, DMGDH, DMRT1, DMRTB1, DNAH10, DNAH12, DNAH14, DNAH2, DNAH3, DNAH5, DNAH6, DNAH8, DNAH9, DNAI1, DNAI7, DNAJB13, DNAJB8, DNAJC22, DNAJC5G, DNER, DNMT3B, DOC2B, DOCK1, DQX1, DRC11, DRC11L, DRC3, DSCAM, DSCAML1, DSG2, DSG3, DUSP9, DYNC1I1, DYTN, DZIP1, E2F7, E2F8, EBF2, ECM2, ECRG4, ECT2L, EDA2R, EDNRB, EFCAB6, EFCAB8, EFEMP1, EFR3B, EGFR, EHF, EIF4E1B, ELAVL4, ELF5, ELMOD1, EML1, EMP2, ENO4, ENOX1, ENPP1, ENPP6, ENPP7, ENTREP1, EPB41L1, EPB41L4B, EPCIP, EPHA10, EPHA2, EPHX4, EPN3, EPPIN, EPSTI1, ERBB3, ERBB4, ERC2, EREG, ERH, ERICH3, ERICH6B, ERN2, ERRFI1, ERVMER34-1, ESM1, ESR2, ESRP1, ESRRB, ESYT3, ETNPPL, ETV3L, ETV4, ETV5, EVX1, EXD1, EXOC3L4, EXTL1, EYA1, EYA2, EYA4, F10, F11, FAIM2, FAM124A, FAM135B, FAM149A, FAM163A, FAM180A, FAM186A, FAM186B, FAM221B, FAM78B, FAM9B, FANCD2OS, FAT2, FAT3, FBLIM1, FBLN1, FBP2, FBXL2, FBXO15, FBXO27, FBXW10, FBXW12, FCGR1A, FCN2, FCRL4, FER1L5, FER1L6, FERMT1, FERMT2, FGD5, FGF1, FGF17, FGF2, FGF9, FHAD1, FLG2, FLRT2, FNDC7, FOXE1, FOXF1, FOXN4, FOXP2, FRAS1, FREM1, FREM2, FRG2C, FRMD5, FRMD7, FRMPD1, FRMPD2, FRMPD4, FSD2, FSTL4, FUT3, FUT5, FXYD3, FYB2, FZD4, GAB4, GABRB2, GABRB3, GABRE, GABRP, GABRQ, GABRR1, GAD2, GAL, GALNT15, GALNT16, GALNT8, GALNTL5, GAPDHS, GARIN1B, GARNL3, GAS2L2, GCKR, GCNT3, GDA, GDF2, GDPD2, GDPD4, GGTLC1, GHRHR, GJA5, GJB3, GJB4, GJB5, GJC1, GJD2, GLDN, GLIS1, GLP2R, GLRA1, GLRA3, GLT8D2, GLYATL1, GMFG, GNG4, GOLGA6A, GP2, GPC3, GPD1, GPNMB, GPR12, GPR137C, GPR156, GPR158, GPR161, GPR173, GPR176, GPR179, GPR26, GPR37L1, GPR50, GPR83, GPRC5A, GPRC5C, GPRIN2, GRAMD2A, GRB7, GREB1L, GRHL2, GRHL3, GRIA1, GRID2, GRIK3, GRIN2A, GRM4, GRM5, GRM6, GRM7, GRM8, GSDMC, GSG1, GSG1L, GUCY2C, GUCY2F, GYG2, GYS2, HABP2, HAP1, HAPLN4, HECW1, HEPACAM, HEPHL1, HERC5, HFM1, HHIPL2, HHLA1, HIF3A, HLA-G, HMCN1, HMGA2, HMGB2, HMGCS2, HNF1B, HNF4A, HOGA1, HOXB9, HOXC6, HPCA, HPDL, HPSE2, HRC, HRG, HRH1, HROB, HS6ST2, HSD17B2, HSPA12A, HSPB7, HSPB8, HSPE1, HTR1D, HTR2C, HTR3B, HTR5A, HUNK, HYDIN, IFI44, IFI44L, IFI6, IFIT1, IFIT3, IFITM3, IGDCC3, IGDCC4, IGF1, IGF2BP1, IGFBP5, IGFN1, IGLON5, IGSF1, IGSF21, IGSF5, IGSF9, IL13, IL17D, IL17RC, IL17RD, IL17RE, IL22RA1, IL23R, ILDR2, INA, INHA, INMT, INSRR, INSYN2A, IQCH, IQGAP3, IQSEC3, IQUB, ISG15, ISLR, ISX, ITGA11, ITGA8, ITIH2, ITIH3, ITIH5, ITIH6, ITPRID1, IYD, IZUMO1, JCAD, KANK4, KASH5, KBTBD12, KBTBD13, KCNB1, KCNB2, KCNE4, KCNG4, KCNH1, KCNJ9, KCNK1, KCNK10, KCNK16, KCNK17, KCNK3, KCNS2, KCNU1, KCTD19, KDR, KIAA1210, KIAA1217, KIAA1549, KIAA1549L, KIAA1755, KIF17, KIF6, KIRREL1, KLB, KLF17, KLHL13, KLHL31, KLHL38, KLK10, KLK2, KLK6, KNCN, KPNA7, KRT12, KRT14, KRT15, KRT16, KRT2, KRT25, KRT27, KRT3, KRT31, KRT33A, KRT33B, KRT34, KRT36, KRT37, KRT38, KRT4, KRT40, KRT5, KRT6A, KRT6B, KRT6C, KRT7, KRT74, KRT76, KRT78, KRT81, KRT82, KRT84, KRT85, KSR2, LACTBL1, LAD1, LAMA1, LAMA3, LAMA4, LAMB4, LAMC2, LAMC3, LAMP3, LARP6, LBP, LCA5L, LCTL, LDB2, LDB3, LGI2, LGI3, LGR5, LHCGR, LHFPL6, LHX6, LHX9, LIFR, LIMCH1, LINGO1, LINGO2, LINGO4, LIPG, LMO1, LMX1B, LNP1, LONRF2, LPIN3, LPO, LRCH2, LRGUK, LRIG3, LRIT1, LRIT2, LRP2, LRP4, LRRC15, LRRC2, LRRC36, LRRC49, LRRC55, LRRC74A, LRRN3, LRTM2, LSM3, LTK, LVRN, LY6E, LY6K, LYPD6, LYPD6B, MAB21L4, MAGEA11, MAGEA4, MAGEA8, MAOB, MAP1B, MAP3K19, MAP6, MAPK4, MAPK8IP1, MAPT, MARVELD3, MASP1, MASP2, MAT1A, MATN2, MATN4, MB, MCM10, MEGF10, MEGF11, MET, MFAP2, MFAP5, MID1, MINDY4, MLIP, MLPH, MLXIPL, MMD2, MMP2, MMP28, MOBP, MOCOS, MOG, MOGAT2, MORC1, MPP2, MPP3, MPP4, MPPED1, MPPED2, MRAP, MRO, MROH2B, MROH8, MROH9, MS4A10, MS4A15, MS4A4A, MS4A8, MST1R, MTUS2, MUC13, MUC16, MUC17, MUC19, MUC22, MX1, MYADML2, MYBPC1, MYCBPAP, MYH1, MYH13, MYH15, MYH2, MYH4, MYH6, MYH7, MYH8, MYL6, MYLK2, MYLK4, MYMK, MYO18B, MYO1A, MYO1H, MYO3A, MYO5B, MYOM3, MYOZ3, MYPN, MYRFL, MYRIP, MYT1, MYT1L, NALCN, NAT16, NAV2, NCKAP5, NCMAP, NCS1, NDUFA1, NDUFB3, NDUFS5, NECTIN4, NEFM, NEK10, NEK2, NEK5, NES, NEURL1B, NEUROD2, NFASC, NID2, NKAIN1, NKAIN2, NKPD1, NLRP10, NLRP11, NLRP13, NLRP14, NLRP4, NLRP5, NLRP7, NLRP8, NNMT, NOS1, NOS2, NOSTRIN, NOVA1, NOVA2, NOX5, NPAS2, NPHP1, NPHS1, NPNT, NPR1, NPR3, NPTX1, NR1I2, NR2E3, NR2F1, NR4A3, NR5A1, NR5A2, NRAP, NRCAM, NRG4, NRSN1, NSG2, NTF3, NTM, NTNG1, NTRK2, NTRK3, NUP210L, NUTM1, NUTM2F, NWD1, OAS1, OAS2, OAS3, OBP2A, OCLN, ODAD2, OIT3, OLFML2A, OLFML3, ONECUT2, OPALIN, OPCML, OR7D2, OTOA, OTOP1, OTOP2, OTUB2, OTUD7A, P3H2, P4HA3, PADI1, PADI3, PADI6, PAEP, PAK5, PALD1, PALM2AKAP2, PAPPA, PAPPA2, PAQR5, PARD6G, PARVA, PASD1, PAX4, PAX7, PBK, PCARE, PCDH19, PCDHA2, PCDHB16, PCDHGA8, PCK1, PCOLCE2, PCSK1, PCSK2, PDE10A, PDE11A, PDE1C, PDE6A, PDE6C, PDE8B, PDGFRA, PDILT, PDLIM3, PDPN, PDYN, PDZRN4, PEBP4, PEG3, PEX5L, PFKFB1, PGC, PGLYRP4, PHF21B, PHKA1, PHLDB1, PHYHIP, PIERCE1, PIEZO2, PIMREG, PIR, PIRT, PITPNM3, PIWIL1, PIWIL2, PIWIL3, PKD1L2, PKDREJ, PKHD1, PKNOX2, PLA2G2A, PLA2G2C, PLA2G2D, PLA2G2F, PLA2G3, PLA2G4D, PLA2G4E, PLA2G5, PLA2R1, PLCB4, PLCE1, PLD5, PLEKHA4, PLEKHA6, PLEKHD1, PLEKHG4B, PLEKHH2, PLEKHS1, PLG, PLIN1, PLP1, PLPP2, PLPP4, PLS3, PNLDC1, PNMA2, PNMA5, PNMA8A, PNPLA3, PNPLA5, POPDC1, POTEF, POU2F3, POU3F1, POU3F2, POU6F2, PPARG, PPBP, PPEF1, PPEF2, PPIL6, PPM1J, PPP1R1A, PPP2R2C, PPP4R4, PRAC2, PRAME, PRAMEF1, PRAMEF12, PRAMEF2, PRDM12, PRDM14, PRDM7, PRELP, PRIMA1, PRKAA2, PRKAG3, PRMT8, PRND, PRODH2, PROM1, PROZ, PRR18, PRRG3, PRSS3, PRSS54, PRSS55, PRTG, PSG2, PSG3, PSG5, PSG8, PSMA4, PSORS1C1, PTCHD1, PTHLH, PTPN14, PTPN21, PTPN3, PTPRB, PTPRD, PTPRT, PTPRU, PYGO1, RAB26, RAB3B, RAI14, RANBP17, RAPGEF4, RASD2, RASL10B, RASL12, RASSF8, RBFOX2, RBFOX3, RBP4, RBPJL, RD3, RDH12, REEP1, REG4, RELN, REN, RERG, RFLNA, RFX4, RFX8, RGPD3, RGS11, RGS22, RGSL1, RHAG, RHBDF1, RHBDL2, RHBDL3, RHBG, RHO, RHPN2, RIMKLA, RIMS1, RIMS4, RLBP1, RNASE2, RNASE3, RNF128, RNF150, RNF17, RNF212, RNF212B, ROBO4, ROPN1B, ROR2, ROS1, RPL23, RPL26, RPL34, RPS24, RSAD2, RSPO1, RTL1, RTL9, RXFP1, RYR3, S100A12, S100A2, S100A7A, S100A8, SACK1C, SAG, SAGE1, SALL4, SCEL, SCG5, SCN10A, SCN11A, SCN1A, SCN2A, SCN3B, SCN8A, SCNN1B, SCNN1G, SCTR, SCUBE1, SCUBE2, SEC14L6, SEC16B, SEL1L2, SEMA6D, SERPINA12, SERPINA3, SERPINA5, SERPINE3, SERPING1, SFTPA2, SGCA, SGK2, SH2D4A, SH2D5, SH3D19, SH3GL3, SHANK2, SHANK3, SHC3, SHC4, SHCBP1L, SHISA6, SHISA9, SHISAL1, SHROOM2, SIM2, SIX4, SLC12A3, SLC12A5, SLC12A8, SLC13A2, SLC13A3, SLC13A5, SLC14A2, SLC15A1, SLC16A2, SLC16A9, SLC17A3, SLC17A4, SLC17A8, SLC19A3, SLC1A1, SLC22A10, SLC22A2, SLC22A24, SLC22A25, SLC22A3, SLC22A7, SLC22A8, SLC24A5, SLC25A18, SLC25A41, SLC26A3, SLC26A4, SLC26A5, SLC26A9, SLC28A1, SLC28A2, SLC2A7, SLC30A10, SLC30A2, SLC30A4-AS1, SLC30A8, SLC35F1, SLC35F4, SLC36A2, SLC36A3, SLC38A8, SLC44A3, SLC45A2, SLC47A2, SLC4A10, SLC4A9, SLC52A3, SLC5A1, SLC5A11, SLC5A12, SLC5A4, SLC6A1, SLC6A13, SLC6A17, SLC6A2, SLC6A20, SLC6A5, SLC7A14, SLC7A2, SLC7A3, SLC9A2, SLC9A4, SLC9C2, SLCO2A1, SLFNL1, SLITRK2, SMAD6, SMC1B, SMOC1, SMOC2, SMYD1, SNAP25, SNRPD1, SNTG2, SNX31, SOHLH1, SORBS2, SORCS1, SOX1, SOX9, SPACA3, SPAG17, SPATA3, SPATA31E1, SPATA31G1, SPDEF, SPHKAP, SPINK5, SPIRE2, SPMAP2, SPO11, SPPL2C, SPTLC3, SRL, SRP14, SRPX, SRPX2, SSC4D, SSUH2, ST18, ST6GALNAC5, ST8SIA2, ST8SIA5, STAB2, STAP2, STAR, STARD13, STEAP2, STK31, STK32A, STK32B, STK33, STMN4, STOX2, STRA6, STRC, SULT1C2, SULT4A1, SUN5, SV2B, SV2C, SVEP1, SVOP, SVOPL, SYCE1, SYN3, SYNDIG1, SYNDIG1L, SYT12, SYT13, SYT9, TACR1, TAF7L, TANC1, TAT, TBATA, TBC1D21, TBC1D26, TBX1, TBX15, TBX2, TBX20, TBX4, TBX5, TCF23, TCHH, TCP11, TDRD1, TDRD12, TDRD6, TEAD1, TEKT1, TEKT3, TEKT5, TERB1, TEX11, TEX14, TEX15, TEX35, TF, TFAP2A, TGM4, TGM5, TGM6, TGM7, THAP10, THSD4, THSD7A, THSD7B, THY1, TICRR, TIMP3, TINAGL1, TINCR, TJP1, TLCD5, TLL2, TLN2, TMA7, TMC1, TMC2, TMC3, TMC7, TMEM130, TMEM132B, TMEM151B, TMEM163, TMEM17, TMEM171, TMEM179, TMEM213, TMEM266, TMEM98, TMPRSS2, TMPRSS4, TNC, TNFAIP6, TNN, TNNI1, TNR, TOMM7, TOPAZ1, TOX3, TPD52L1, TPH1, TPH2, TRIM15, TRIM29, TRIM31, TRIM42, TRIM55, TRIM63, TRIM67, TRIP13, TRPC5, TRPC7, TRPM1, TRPM8, TRPV3, TRPV5, TRPV6, TSBP1, TSKU, TSLP, TSPAN1, TSPAN11, TSSK1B, TTC23, TTLL10, TTLL6, TTLL9, TULP1, TULP2, TXN, TXNDC2, TXNRD3, UCHL1, UGT3A1, UGT3A2, UMOD, UNC13A, UNC13C, UNC45B, UNC5D, UNC79, UNC80, UNC93A, UPK1B, UQCRB, USP43, UTS2B, VASH2, VAT1L, VIPR2, VN1R1, VSTM2A, VSTM4, VSX1, VWA3A, VWA3B, VWA5B1, WDR64, WDR72, WDR87, WDR88, WDR93, WFDC1, WFDC3, WFDC5, WIPF3, WNK3, WNK4, WNT8B, WNT9B, WSCD1, WSCD2, WT1, WWC1, XAF1, XDH, XIRP1, XIRP2, XKR5, YBX2, YOD1, ZAN, ZBTB7C, ZDHHC22, ZMAT4, ZNF334, ZNF454, ZNF488, ZNF492, ZNF560, ZNF578, ZNF667, ZNF677, ZNF704, ZP1, ZP2, ZPLD1, ZYG11A
Column: 1471-2105-16-S13-S10-S4.xlsx-Gene_raw_no_remDup_all-SEMA3F
Caption: and Pearson's correlation coefficient with the microarray gene expression data (Table 1 Additional Files **4**)  Additional File 4Differentially expressed genes in the non-trimmed RNA-seq data, and the results of KEGG/GO/Reactome pathway enrichment analyses identified in each data preprocessing step. Each worksheet contains step-specific alignment statistics, abbreviations are the same as in the Additional File 1  Click here for file

Genes (1593): A2ML1, AADACL3, AADACL4, AADAT, ABCA12, ABCA4, ABCA8, ABCA9, ABCC12, ABCC9, ABCG8, ABI3BP, ACOT12, ACOX2, ACSBG2, ACSM2A, ACSM2B, ACSM4, ACSM5, ACTG2, ACTL8, ACTN2, ADAD2, ADAM11, ADAM12, ADAM32, ADAMTS12, ADAMTS14, ADAMTS18, ADAMTS20, ADAMTS8, ADAMTS9, ADAMTSL3, ADCY10, ADCY2, ADCY6, ADGB, ADGRD2, ADGRF1, ADGRF3, ADGRF5, ADGRG2, ADGRG4, ADGRG6, ADGRV1, AFAP1L1, AGBL1, AGBL4, AGXT2, AHRR, AHSG, AICDA, AIF1, AIF1L, AIM2, AIPL1, AK7, AK8, AKNAD1, AKR1C2, AKR1D1, ALB, ALDH1A3, ALDH1L1, ALDH1L2, ALDH3A1, ALDH7A1, ALK, ALLC, ALPG, AMER2, AMHR2, ANGPT2, ANGPTL2, ANGPTL7, ANHX, ANK2, ANKFN1, ANKRD18B, ANKRD29, ANKRD34C, ANKRD62, ANO1, ANO2, ANO4, ANTXR1, ANXA1, ANXA13, ANXA9, AOX1, APCDD1L, APLN, APOB, APOL5, AQP2, AQP4, AQP6, AQP8, ARHGAP28, ARHGAP40, ARHGEF15, ARHGEF16, ARHGEF25, ARHGEF38, ARL5C, ARMC9, ARNT2, ARR3, ARSF, ARSL, ARTN, ASAP3, ASB9, ASIC2, ASS1, ASTN1, ATG10, ATP10B, ATP12A, ATP13A5, ATP1A2, ATP2C2, ATP5ME, ATP5MJ, ATP5PF, ATP6V0A4, ATP6V1B1, ATP8A2, AXDND1, B3GALT5, B4GALNT2, BARX2, BATF2, BCAS1, BCL2A1, BCL6B, BCO1, BDKRB2, BEST3, BHMT, BHMT2, BMP7, BMPER, BMPR1B, BNC1, BPIFA3, BPIFB1, BPIFB2, BPIFB3, BPIFB4, BPIFB6, BPIFC, BRDT, BTBD16, BTN1A1, BTNL2, C10orf53, C10orf90, C16orf46, C18orf63, C1QTNF7, C1S, C1orf226, C1orf87, C1orf94, C20orf203, C2CD4A, C2CD4D, C2orf72, C4BPB, C6orf132, C7, C7orf57, C8A, C8B, C8orf34, C9orf43, CA10, CA12, CA5A, CA7, CABP1, CACHD1, CACNA1B, CACNA1C, CACNA1S, CADM3, CADPS, CALB2, CALCR, CALHM3, CALHM5, CALN1, CAMKV, CAP2, CAPN11, CAPN13, CAPN14, CAPN6, CAPN8, CARD16, CASR, CATSPERD, CATSPERT, CCDC110, CCDC158, CCDC197, CCDC200, CCDC27, CCDC3, CCDC33, CCDC38, CCDC40, CCDC60, CCDC63, CCDC68, CCDC81, CCN4, CCNB3, CD163L1, CD1E, CD276, CD5L, CDC20B, CDC45, CDCA2, CDCP2, CDH13, CDH17, CDH5, CDH6, CDKL2, CDNF, CDO1, CDON, CECR2, CELA2B, CELA3B, CES3, CES5A, CFAP107, CFAP206, CFAP20DC, CFAP251, CFAP263, CFAP43, CFAP46, CFAP52, CFAP57, CFAP61, CFAP65, CFAP69, CFAP77, CFAP91, CFB, CFI, CGNL1, CGREF1, CHDH, CHGA, CHGB, CHIA, CHL1, CHRDL2, CHRNA3, CHRNA5, CHRNA7, CHRNA9, CHRNB3, CHRNB4, CHST3, CIB2, CIB4, CIBAR2, CIDEA, CIMAP1A, CIMAP3, CIROZ, CLC, CLCA2, CLCNKA, CLDN10, CLDN14, CLDN18, CLDN19, CLDN4, CLEC4D, CLIC6, CLMP, CLSTN2, CLUL1, CLXN, CMPK2, CNBD2, CNDP1, CNGA1, CNGA2, CNGA3, CNGB1, CNKSR3, CNN1, CNTN2, CNTNAP4, CNTNAP5, COBL, COL11A2, COL12A1, COL14A1, COL15A1, COL16A1, COL1A1, COL1A2, COL21A1, COL22A1, COL24A1, COL25A1, COL28A1, COL2A1, COL4A1, COL4A5, COL4A6, COL5A1, COL6A3, COL6A5, COL8A1, COL9A1, COMP, COX16, COX7B, COX7C, CPA4, CPA5, CPN1, CPS1, CPT1C, CPXM2, CPZ, CRB1, CRIPTO, CRNN, CRYBB2, CRYM, CSMD2, CSRNP3, CSRP2, CST9, CSTA, CTCFL, CTNNA3, CTSV, CXCL12, CYP11A1, CYP11B1, CYP11B2, CYP19A1, CYP26B1, CYP27B1, CYP27C1, CYP2A6, CYP2E1, CYP2F1, CYP39A1, CYP3A4, CYP3A7, CYP46A1, CYP4A11, CYP4A22, CYP4B1, CYP4F11, CYP4F2, CYP4X1, CYS1, DAB2IP, DAO, DAZL, DBI, DCC, DCDC1, DCDC2, DCDC2C, DCLK1, DCLK3, DCST2, DCT, DCX, DDAH1, DDC, DDR2, DDX25, DDX4, DENND2B, DEPDC4, DEUP1, DGKB, DHRS2, DIPK2B, DISP3, DLG2, DLGAP2, DLL4, DLX5, DMBT1, DMC1, DMGDH, DMRT1, DMRTB1, DNAH10, DNAH12, DNAH14, DNAH2, DNAH3, DNAH5, DNAH6, DNAH8, DNAH9, DNAI1, DNAI7, DNAJB13, DNAJB8, DNAJC22, DNAJC5G, DNASE1L3, DNER, DNMT3B, DOC2B, DOCK1, DQX1, DRC11, DRC11L, DRC3, DRD1, DSCAM, DSCAML1, DSG2, DSG3, DUOX2, DUSP9, DYNC1I1, DYTN, DZIP1, E2F7, E2F8, EBF2, ECM2, ECRG4, ECT2L, EDA2R, EDNRB, EFCAB6, EFCAB8, EFEMP1, EFR3B, EGFR, EHF, EIF4E1B, ELMOD1, EML1, EMP2, ENO4, ENOX1, ENPP1, ENPP6, ENPP7, ENTREP1, EPB41L1, EPB41L4B, EPCIP, EPHA10, EPHA2, EPHX4, EPSTI1, ERBB3, ERBB4, ERC2, EREG, ERH, ERICH6B, ERN2, ERRFI1, ESM1, ESR2, ESRP1, ESRRB, ESYT3, ETNPPL, ETV3L, ETV4, ETV5, EVX1, EXD1, EXOC3L4, EXTL1, EYA1, EYA2, EYA4, F10, F11, FAM124A, FAM135B, FAM149A, FAM163A, FAM180A, FAM186A, FAM186B, FAM221B, FAM78B, FAM9B, FAT2, FAT3, FBLIM1, FBLN1, FBP2, FBXL2, FBXO27, FBXW10, FBXW12, FCAMR, FCGR1A, FCN2, FCRL4, FER1L5, FER1L6, FERMT1, FERMT2, FGD5, FGF17, FGF2, FGF9, FGFR4, FHAD1, FLG2, FLRT2, FNDC7, FOXE1, FOXF1, FOXN4, FOXP2, FRAS1, FREM1, FREM2, FRG2C, FRMD5, FRMD7, FRMPD1, FRMPD2, FRMPD4, FSD2, FST, FSTL4, FXYD3, FYB2, FZD4, GAB4, GABRB2, GABRB3, GABRE, GABRP, GABRQ, GABRR1, GAD2, GAL, GALNT15, GALNT16, GALNT8, GALNTL5, GAPDHS, GARIN1B, GARNL3, GAS2L2, GCKR, GCM2, GCNT3, GDA, GDF2, GDPD2, GDPD4, GGTLC1, GHR, GHRHR, GINS4, GJA5, GJB3, GJB4, GJB5, GJC1, GJD2, GLDN, GLIS1, GLP2R, GLRA1, GLT8D2, GMFG, GNG4, GOLGA6A, GP2, GPC3, GPD1, GPNMB, GPR12, GPR156, GPR158, GPR161, GPR173, GPR176, GPR179, GPR26, GPR50, GPR83, GPRC5A, GPRC5C, GPRIN2, GRAMD2A, GRB7, GREB1L, GRHL2, GRHL3, GRIA1, GRID2, GRIK3, GRIN2A, GRM4, GRM5, GRM6, GRM7, GRM8, GSDMC, GSG1L, GUCY2C, GUCY2F, GYG2, GYS2, HABP2, HAP1, HAPLN4, HECW1, HEPACAM, HEPHL1, HERC5, HEYL, HFM1, HHIP, HHIPL2, HHLA1, HHLA2, HIF3A, HLA-G, HMCN1, HMGA2, HMGB2, HMGCS2, HNF1B, HNF4A, HOGA1, HOXB9, HOXC6, HPCA, HPDL, HPSE2, HPX, HRC, HRH1, HROB, HS6ST2, HSD17B2, HSPA12A, HSPB7, HSPB8, HSPE1, HTR1D, HTR2C, HTR5A, HUNK, HYDIN, IFI44, IFI44L, IFI6, IFIT1, IFIT3, IFITM3, IGDCC3, IGDCC4, IGF1, IGF2BP1, IGFBP5, IGFN1, IGLL1, IGLON5, IGSF1, IGSF21, IGSF9, IL13, IL17D, IL17RC, IL17RD, IL17RE, IL22RA1, IL23R, IL36R, ILDR2, INA, INHA, INMT, INSRR, INSYN2A, IQCH, IQGAP3, IQUB, ISG15, ISX, ITGA11, ITGA8, ITIH2, ITIH3, ITIH5, ITIH6, ITPRID1, IYD, IZUMO1, JCAD, KANK4, KASH5, KBTBD12, KBTBD13, KCNB1, KCNB2, KCNG4, KCNH1, KCNH5, KCNJ9, KCNK1, KCNK10, KCNK16, KCNK17, KCNK3, KCNS2, KCNU1, KDR, KIAA1210, KIAA1217, KIAA1549L, KIAA1755, KIF17, KIF6, KIR2DL4, KIRREL1, KLB, KLF17, KLHL10, KLHL13, KLHL31, KLHL38, KLK10, KLK11, KLK2, KLK6, KNCN, KNG1, KPNA7, KRT12, KRT14, KRT15, KRT16, KRT2, KRT25, KRT27, KRT3, KRT31, KRT33A, KRT33B, KRT34, KRT36, KRT37, KRT38, KRT4, KRT40, KRT5, KRT6A, KRT6B, KRT6C, KRT7, KRT74, KRT76, KRT78, KRT81, KRT82, KRT84, KRT85, KRTAP5-9, KSR2, LACTBL1, LAD1, LAMA1, LAMA3, LAMA4, LAMB4, LAMC2, LAMC3, LAMP3, LARP6, LBP, LCA5L, LCTL, LDB2, LDB3, LDLRAD1, LGI2, LGI3, LGR5, LHCGR, LHFPL6, LHX6, LHX9, LIFR, LIMCH1, LIN28B, LINGO1, LINGO2, LINGO4, LIPG, LMO1, LMX1B, LNP1, LONRF2, LPIN3, LPO, LRCH2, LRGUK, LRIG3, LRIT1, LRIT2, LRP2, LRP2BP, LRP4, LRP5, LRRC15, LRRC2, LRRC36, LRRC49, LRRC55, LRRC74A, LRRN3, LRTM2, LSM3, LTK, LVRN, LY6E, LY6K, LYPD6, LYPD6B, MAB21L4, MAGEA11, MAGEA4, MAGEC1, MAOB, MAP1B, MAP3K19, MAP6, MAPK4, MAPK8IP1, MAPT, MARVELD3, MASP1, MASP2, MAT1A, MATCAP2, MATN2, MATN4, MB, MC2R, MDGA2, MEGF10, MEGF11, MET, MFAP2, MID1, MINDY4, MLIP, MLPH, MLXIPL, MMD2, MMP2, MMP28, MOBP, MOCOS, MOG, MOGAT2, MORC1, MOV10L1, MPP2, MPP3, MPP4, MPPED1, MPPED2, MRAP, MRO, MROH2B, MROH8, MROH9, MS4A10, MS4A15, MS4A4A, MS4A8, MST1R, MT3, MTUS2, MUC13, MUC16, MUC17, MUC19, MUC22, MX1, MYBPC1, MYCBPAP, MYH1, MYH13, MYH15, MYH2, MYH4, MYH6, MYH7, MYH8, MYL6, MYLK2, MYLK4, MYMK, MYO18B, MYO1A, MYO1H, MYO3A, MYO5B, MYOM3, MYOZ3, MYPN, MYRFL, MYRIP, MYT1, MYT1L, NALCN, NAT16, NAV2, NCKAP5, NCMAP, NCS1, NDST3, NDUFA1, NDUFB3, NDUFS4, NDUFS5, NECTIN4, NEFM, NEK10, NEK2, NEK5, NES, NEURL1B, NEUROD2, NFASC, NID2, NKAIN1, NKAIN2, NLRP11, NLRP13, NLRP14, NLRP4, NLRP5, NLRP7, NLRP8, NLRP9, NOS1, NOS1AP, NOS2, NOSTRIN, NOVA1, NOVA2, NOX5, NPAP1, NPAS2, NPHP1, NPHS1, NPNT, NPR1, NPR3, NPTX1, NR1I2, NR2E3, NR2F1, NR4A3, NR5A1, NR5A2, NRAP, NRCAM, NRG3, NRG4, NRK, NRSN1, NSG2, NTF3, NTM, NTNG1, NTRK2, NTRK3, NUP210L, NUTM1, NUTM2F, NWD1, NXN, OAS1, OAS2, OAS3, OBP2A, OCLN, ODAD2, OIT3, OLFML2A, OLFML3, ONECUT2, OPALIN, OPCML, OR7D2, OTOA, OTOP1, OTOP2, OTUB2, OTUD7A, P3H2, P4HA3, PADI1, PADI3, PADI6, PAEP, PAK5, PALD1, PALM2AKAP2, PAPPA, PAPPA2, PAQR5, PARD6G, PARVA, PASD1, PAX4, PAX7, PBK, PCARE, PCDH11X, PCDH19, PCDHA2, PCDHA9, PCDHB16, PCDHB4, PCDHGA8, PCK1, PCOLCE2, PCSK1, PCSK2, PDE10A, PDE11A, PDE1C, PDE6A, PDE6C, PDE8B, PDGFRA, PDILT, PDLIM3, PDPN, PDYN, PDZRN4, PEBP4, PEG3, PEX5L, PFKFB1, PGC, PGCKA1, PGLYRP4, PHF21B, PHKA1, PHLDB1, PHYHIP, PIERCE1, PIEZO2, PIK3C2G, PIMREG, PIR, PITPNM3, PIWIL1, PIWIL2, PIWIL3, PKD1L2, PKDREJ, PKHD1, PKNOX2, PLA1A, PLA2G2A, PLA2G2C, PLA2G2D, PLA2G2F, PLA2G3, PLA2G4D, PLA2G4E, PLA2G4F, PLA2G5, PLA2R1, PLCB4, PLCE1, PLD5, PLEKHA4, PLEKHA6, PLEKHD1, PLEKHG4B, PLEKHH2, PLEKHS1, PLG, PLIN1, PLP1, PLPP2, PLPP4, PLS3, PNLDC1, PNLIPRP1, PNMA5, PNMA8A, PNPLA3, POPDC1, POTEF, POU2F3, POU3F1, POU3F2, POU6F2, PPBP, PPEF1, PPEF2, PPIL6, PPM1E, PPM1J, PPP1R1A, PPP1R42, PPP2R2C, PPP4R4, PRAC2, PRAME, PRAMEF1, PRAMEF12, PRAMEF2, PRDM12, PRDM14, PRDM16, PRDM7, PRELP, PREX2, PRIMA1, PRKAA2, PRKAG3, PRMT8, PRND, PRODH2, PROM1, PROZ, PRR18, PRRG3, PRSS3, PRSS54, PRSS55, PRTG, PSG5, PSG8, PSMA4, PSORS1C1, PTCHD1, PTPN21, PTPN3, PTPRB, PTPRD, PTPRT, PTPRU, PYGO1, R3HDML, RAB26, RAB3B, RAET1E, RAI14, RALYL, RANBP17, RAPGEF4, RASD2, RASL10B, RASL12, RASSF8, RBFOX2, RBFOX3, RBM20, RBP4, RBPJL, RD3, RDH12, REEP1, REG4, RELN, REM1, REN, RERG, RFLNA, RFX4, RFX8, RGPD3, RGS11, RGS22, RGSL1, RHAG, RHBDF1, RHBDL2, RHBDL3, RHBG, RHO, RHPN2, RIMKLA, RIMS1, RIMS4, RLBP1, RNASE2, RNASE3, RNF128, RNF150, RNF17, RNF212, ROBO4, ROPN1B, ROR2, ROS1, RPL23, RPL26, RPL34, RPS24, RSAD2, RSPO1, RTBDN, RTL1, RTL9, RXFP1, RXFP2, RYR3, S100A12, S100A2, S100A7A, S100A8, SACK1C, SAG, SAGE1, SALL4, SBSPON, SCAND3, SCARA5, SCEL, SCG5, SCHIP1, SCN10A, SCN11A, SCN1A, SCN2A, SCN3B, SCNN1B, SCNN1G, SCTR, SCUBE1, SCUBE2, SEC14L6, SEC16B, SEL1L2, SELENOP, SEMA6D, SERPINA11, SERPINA12, SERPINA3, SERPINA5, SERPINE3, SERPING1, SERTAD4, SFTPA2, SGCA, SGK2, SH2D4A, SH2D5, SH3D19, SH3TC2, SHANK2, SHANK3, SHC3, SHC4, SHCBP1L, SHE, SHISA6, SHISA9, SHISAL1, SHROOM2, SHROOM3, SIM2, SLC12A5, SLC13A2, SLC13A3, SLC13A5, SLC14A2, SLC15A1, SLC16A2, SLC16A9, SLC17A3, SLC17A4, SLC17A8, SLC19A3, SLC1A1, SLC22A3, SLC22A7, SLC22A8, SLC25A18, SLC25A41, SLC26A3, SLC26A4, SLC26A5, SLC26A9, SLC28A1, SLC28A2, SLC2A7, SLC30A10, SLC30A8, SLC35F1, SLC35F4, SLC36A2, SLC36A3, SLC38A8, SLC44A3, SLC45A2, SLC47A2, SLC4A10, SLC4A9, SLC52A3, SLC5A1, SLC5A12, SLC5A4, SLC5A9, SLC6A1, SLC6A13, SLC6A17, SLC6A2, SLC6A20, SLC6A5, SLC7A14, SLC7A2, SLC7A3, SLC9A2, SLC9A4, SLC9C2, SLCO2A1, SLFNL1, SLITRK2, SMAD6, SMC1B, SMOC1, SMOC2, SMYD1, SNAP25, SNRPD1, SNTG2, SNX31, SOHLH1, SORBS2, SORCS1, SOX1, SOX9, SPAG17, SPARCL1, SPATA3, SPATA31E1, SPATA31G1, SPDEF, SPHKAP, SPINK5, SPIRE2, SPMAP2, SPO11, SPPL2C, SRL, SRP14, SRPX, SRPX2, SSC4D, SSUH2, ST18, ST6GALNAC5, ST8SIA2, ST8SIA5, STAB2, STAC2, STAP2, STAR, STARD13, STEAP2, STK31, STK32A, STK32B, STMN4, STOX2, STRA6, STRC, SULT1C2, SULT4A1, SUN5, SUSD5, SV2B, SV2C, SVEP1, SVOP, SVOPL, SYCE1, SYN3, SYNDIG1, SYNDIG1L, SYT12, SYT13, SYT9, SYTL5, TACR1, TAF7L, TANC1, TAT, TBATA, TBC1D21, TBC1D26, TBX1, TBX15, TBX2, TBX20, TBX4, TBX5, TCF23, TCHH, TCP11, TDRD1, TDRD12, TDRD6, TEAD1, TEAD4, TEKT1, TEKT3, TEKT5, TERB1, TEX11, TEX14, TEX15, TEX35, TF, TFAP2A, TGM4, TGM5, TGM6, TGM7, THAP10, THSD4, THSD7A, THY1, TICRR, TIMP3, TINAGL1, TINCR, TJP1, TLCD5, TLL2, TLN2, TMA7, TMC1, TMC2, TMC3, TMC7, TMEM130, TMEM132B, TMEM151B, TMEM17, TMEM171, TMEM179, TMEM213, TMEM247, TMEM266, TMEM98, TMPRSS2, TMPRSS4, TNC, TNFAIP6, TNN, TNNI1, TNR, TOMM7, TOPAZ1, TOX3, TPH1, TPH2, TRIM15, TRIM29, TRIM31, TRIM42, TRIM55, TRIM63, TRIM67, TRIP13, TRMT9B, TRPC4, TRPC5, TRPC7, TRPM1, TRPM8, TRPV3, TRPV5, TRPV6, TSBP1, TSKU, TSLP, TSPAN1, TSPAN11, TSPAN12, TTC23, TTC6, TTLL6, TTLL9, TUBA4B, TULP1, TULP2, TXN, TXNDC2, TXNRD3, UCHL1, UGT3A1, UGT3A2, UMOD, UNC13A, UNC13C, UNC45B, UNC5D, UNC79, UNC80, UNC93A, UPK1B, UQCRB, USP26, USP43, VASH2, VAT1L, VIPR2, VN1R1, VSIG10L, VSTM2A, VSTM4, VSX1, VWA3A, VWA3B, VWA5B1, WDR64, WDR72, WDR87, WDR88, WDR93, WFDC3, WFDC5, WIPF3, WNK3, WNK4, WNT8B, WNT9B, WSCD1, WSCD2, WT1, WWC1, XAF1, XDH, XIRP1, XKR5, YBX2, YOD1, ZAN, ZBTB7C, ZDHHC15, ZDHHC22, ZMAT4, ZNF233, ZNF334, ZNF454, ZNF488, ZNF492, ZNF534, ZNF560, ZNF578, ZNF667, ZNF677, ZNF704, ZP1, ZP2, ZPLD1, ZSCAN5C, ZYG11A
Column: 1471-2105-16-S13-S10-S4.xlsx-Gene_raw_no_remDup_75-CFTR

Paper: PMC4597324 (part 6 of 10)
